Source: Rummagene, which extracts columns of genes from supplementary tables. Genes are given as human symbols even where the study used another organism, and not in the table's order.

Genes (11): ALCAM, CAMK2N1, CREBL2, FBXL3, FRS2, NEDD4, NOTCH2, NR1H2, ORAI3, PTGFRN, RNF145
Column: JCMM-25-4583.nxml--Gene
Caption: RAID, microRNA and TargetScan to predict the downstream target genes of miR‐18b. Results identified **2**  A PPI network of intersection genes targeted by miR‐18bNOTCH2FBXL3ALCAMNR1H2RNF145NEDD4CAMK2N1CREBL2ORAI3FRS2PTGFRN

Paper: PMC8107107
